Gene lists read by software from the paper's tables and supplementary files (Rummagene). Names were converted to human gene symbols, whatever the organism studied; row order is not kept.

Genes (1609): AACS AASDH AASDHPPT AASS ABAT ABCG1 ABI2 ABRAXAS1 ACACB ACADL ACADSB ACAP1 ACAT1 ACKR1 ACKR3 ACO1 ACOT7 ACOX1 ACOX2 ACOX3 ACP1 ACP3 ACSL1 ACSL3 ACSS1 ACSS3 ACTA1 ACTA2 ACTC1 ACTG2 ACTR1A ACTR2 ACVR1B ADAM10 ADAMTSL4 ADCY2 ADCY6 ADCY9 ADGRL2 ADH1B ADIPOQ ADORA2B ADRA2A ADRB1 ADRB2 ADSS1 AFF1 AGFG2 AGPS AGT AGTR1 AGTRAP AHCY AHRR AK2 AKAP1 AKAP12 AKAP8 AKAP9 AKR1C1 AKR1C3 AKT1S1 AKT3 ALAS1 ALDH1A1 ALDH1A2 ALDH1A3 ALDH3A1 ALDH3A2 ALDH4A1 ALDH5A1 ALDH6A1 ALDH7A1 ALDOC ALG3 ALOX12 ALOX12B ALOX15B ALOX5AP AMDHD1 AMMECR1 AMT ANAPC16 ANAPC7 ANG ANGPTL4 ANK2 ANK3 ANKRD6 ANXA11 AP2S1 APBA1 APC APEX2 APOC1 APOD APOE APOL1 AQP7 AR ARG1 ARG2 ARHGAP31 ARHGAP45 ARHGAP6 ARHGEF12 ARHGEF7 ARID4A ARID4B ARL6IP5 ARNT ARPC1B ARRB2 ASAH1 ASAP1 ASL ASPM ASPN ATAD2 ATF7 ATP2A3 ATP2B4 ATRX ATXN3 AURKA AURKB AXIN2 AXL BACH2 BAG2 BAG4 BAIAP2 BAK1 BAMBI BARD1 BATF BATF3 BAX BBS2 BCKDHB BCL2 BCL2A1 BCL3 BCR BDH1 BDKRB2 BHLHE40 BHLHE41 BID BIK BIRC3 BIRC5 BLM BLNK BMAL2 BMP4 BMP7 BMPR1A BNIP3 BOK BST1 BST2 BTRC BUB1 BUB1B BYSL C1QBP C2 C3AR1 CAB39 CAB39L CABLES1 CADM1 CADM3 CALD1 CALML3 CAP2 CAPN3 CARD14 CARD16 CARD8 CASK CASP1 CASP4 CAT CAV1 CAV2 CAVIN1 CAVIN2 CBLC CCL15 CCL18 CCL19 CCL2 CCL20 CCL22 CCL27 CCL3L3 CCL4 CCL5 CCN2 CCNA2 CCNB1 CCNB2 CCND1 CCNE1 CCNE2 CCNF CCNO CCR2 CCR7 CCT2 CD1A CD2 CD207 CD274 CD28 CD2BP2 CD34 CD3D CD3G CD47 CD48 CD53 CD55 CD58 CD59 CD69 CD83 CD86 CD8A CD9 CD99 CDC20 CDC25A CDC25B CDC42BPA CDC45 CDC6 CDC7 CDC73 CDCA3 CDCA7 CDCA8 CDH11 CDH3 CDK5 CDK5R1 CDK6 CDKN1A CDKN1C CDKN3 CDO1 CDON CDT1 CEBPD CELF2 CENPA CENPE CENPF CENPK CENPL CENPN CEP152 CEP290 CEP55 CFD CFTR CGN CH25H CHD9 CHEK1 CHRM3 CIDEC CITED2 CKAP5 CKS2 CLASP2 CLCN3 CLDN1 CLDN10 CLDN5 CLDN8 CLEC7A CLIC5 CLNS1A CLPB CLPP CLPX CMA1 CMPK2 CNN1 CNTN1 COL17A1 COL1A2 COL3A1 COL4A1 COL4A4 COL4A5 COL6A2 COL8A2 CORO1A CORO2A COX10 CP CPE CPSF2 CPSF6 CPT1A CREBBP CREM CRTAP CRTC3 CRY2 CRYAB CSF2RA CSF2RB CSNK1D CSNK1E CSNK2A1 CSRP1 CSTA CSTB CSTF2 CTLA4 CTNNB1 CTNNBIP1 CTPS2 CTSB CTSD CTSL CTSV CUL4B CXCL1 CXCL10 CXCL11 CXCL13 CXCL16 CXCL8 CXCL9 CXCR2 CXCR4 CXCR6 CYBA CYBB CYBRD1 CYLD CYP1A1 CYP1B1 CYP26B1 CYP27A1 CYP2C18 CYP2E1 CYP2J2 CYP3A5 CYP4F2 CYP4X1 CYP51A1 CYP7B1 DACH1 DAPK1 DAPP1 DBF4 DBT DCAF13 DCN DCT DCTD DDB2 DDX18 DDX21 DDX5 DDX60 DEFB103B DEFB4A DEPDC1 DERL1 DES DGAT1 DGAT2 DHFR DHRS9 DIAPH3 DKK1 DKK2 DLAT DLC1 DLG2 DLG3 DLGAP5 DLX5 DMD DNAJB1 DNAJB6 DNAJC5 DNM1 DNM2 DNMBP DNMT1 DOCK2 DOCK5 DPP3 DPYSL2 DPYSL3 DR1 DST DTL DTNA DTYMK DUSP10 DUSP16 DUSP2 DUSP5 DYNC1I1 DYNLL2 E2F3 E2F6 E2F7 EBF1 EBF3 ECPAS ECT2 EDN1 EEF1A1 EEF1E1 EEF2K EFEMP2 EFNA5 EFNB2 EGFR EGLN1 EHBP1 EHD1 EHD2 EIF2B2 EIF2S2 EIF3C EIF3J EIF4E EIF4E2 EIF4EBP1 EIF5 EIF5A ELF3 ELN EMX2 ENAH ENO1 ENO2 ENPP1 EPC1 EPHA1 EPHA2 EPHB1 EPHB2 EPHB6 EPHX1 EPHX2 EPRS1 EPS15 EPS8 EREG ERO1A ESPL1 ESRP2 ESRRG ETF1 ETV1 ETV5 EVI5 EXOC4 EXOC5 EXOSC3 EXOSC4 EXOSC7 EXPH5 EZH1 EZH2 F10 F11R F12 F2R F3 F5 FABP3 FABP4 FADS1 FADS2 FANCA FANCD2 FANCI FASN FBLN1 FBLN2 FBLN5 FBN2 FBP1 FBXL3 FBXO5 FBXO6 FBXW11 FBXW7 FCER1G FCGR3B FEM1B FEN1 FERMT2 FGF2 FGFBP1 FGFR1 FGG FH FHL1 FKBP5 FLNC FMO1 FMO5 FN1 FNBP1 FNBP1L FNIP1 FOS FOSL1 FOSL2 FOXM1 FOXO1 FPR1 FPR3 FRZB FST FUT1 FUT2 FUT3 FUT8 FXYD1 FYB1 FYN FZD1 FZD5 FZD7 FZD8 G6PD GAL GAN GAPVD1 GART GAS1 GAS6 GATA2 GATA3 GATA6 GATAD2B GBP1 GCH1 GCHFR GCNT2 GDA GEMIN6 GEMIN7 GFM1 GGA2 GGCT GGCX GHR GINS1 GINS2 GINS3 GK GLDC GLDN GLG1 GLI2 GLUD1 GLUL GNA11 GNA15 GNAI3 GNAS GNB1 GNB5 GNLY GNPAT GNRH1 GOT2 GPC3 GPD1 GPD1L GPIHBP1 GPR65 GPR68 GPX2 GRB14 GREM1 GREM2 GRK3 GRN GSN GSPT1 GSPT2 GSR GSTA1 GSTA3 GSTM1 GSTM2 GSTM3 GSTM4 GSTM5 GSTO1 GSTT2 GTF2H1 GUCY1A1 GUCY1B1 GYG2 GYPC GYS1 GZMA GZMB H2AX H6PD HAL HBEGF HCCS HCK HCLS1 HDAC1 HDAC8 HEBP1 HERC5 HES1 HEY1 HIBADH HJURP HK2 HMGCS1 HMGCS2 HMMR HMOX1 HNRNPR HNRNPU HOMER1 HOXA10 HOXC10 HPGDS HPRT1 HSD11B1 HSD11B2 HSD17B1 HSD17B2 HSD3B1 HSF2 HSPA1B HSPBP1 HSPG2 HUS1 ICAM1 ICOS ID1 IDE IDH3A IDO1 IFI16 IFI27 IFI30 IFI44 IFI44L IFI6 IFIH1 IFIT1 IFIT3 IFITM1 IGF1R IGF2R IGFBP3 IGFBP5 IKBKE IKZF1 IL10RA IL12RB1 IL12RB2 IL13RA1 IL15 IL15RA IL17RD IL18RAP IL19 IL1B IL1RN IL20 IL20RA IL20RB IL22RA1 IL4R IL6ST IL7R ING4 ING5 INHBB INPP5A INS-IGF2 INSIG1 INSIG2 INSR INVS IRAG1 IRAK1 IRAK2 IRAK3 IRF1 IRF7 IRF8 IRF9 IRS1 IRS2 ISG15 ITGA3 ITGA4 ITGA7 ITGA8 ITGA9 ITGAL ITGB1 ITGB2 ITGB5 ITGB6 ITK ITPKB ITPR1 ITPR2 ITPR3 ITSN1 JADE1 JADE2 JAK1 JAK3 JAM2 JAM3 JMY JUNB KCNJ15 KCNJ8 KCNK1 KCNK6 KCNMA1 KCNMB4 KCNN4 KCTD10 KIDINS220 KIF11 KIF14 KIF15 KIF20A KIF23 KIF2A KIF2C KIF4A KIFC1 KIT KLF11 KLF2 KLF8 KLF9 KLK1 KLK6 KMT2C KNL1 KNTC1 KPNA1 KPNA2 KREMEN1 KRR1 KRT16 KRT17 KRT18 KRT19 KRT2 KRT6A KRT6C KRT7 KRT9 KYNU LAMA4 LAMB2 LAMB4 LAMC2 LAMC3 LAP3 LCK LCN2 LCP2 LDB3 LDLR LEO1 LEP LEPR LFNG LGALS1 LGALS3 LGALS3BP LIFR LILRB1 LILRB2 LIPG LMNB1 LMNB2 LMO4 LMO7 LMOD1 LNX1 LONP2 LOX LPAR1 LPIN1 LPL LRIG1 LRP6 LRP8 LSM7 LSS LTB LTB4R LTBP2 LTBP4 LTBR LTF LY96 LYNX1 LYST LYZ MAD2L1 MAF MAFF MAGI1 MAGI2 MALL MALT1 MAML2 MAP1A MAP1B MAP2 MAP2K4 MAP2K6 MAP3K3 MAP7 MAPK1 MAPK13 MAPK14 MAPK7 MAPKAP1 MAPKAPK3 MAPRE1 MAPT MARK1 MCF2L MCFD2 MCL1 MCM10 MCM2 MCM4 MCM5 MCM6 MDM4 MECOM MECP2 MEF2A MEF2C MEIS1 MELK MEOX1 MERTK MESD MEST MFAP5 MFN1 MGAT3 MGP MGST1 MGST3 MITF MKI67 MKKS MKLN1 MLLT3 MLPH MLX MLXIP MMP1 MMP7 MMP9 MNDA MPDZ MPHOSPH8 MPZ MPZL1 MRAS MRPL12 MRPL13 MRPL15 MRPL20 MRPL4 MRPS11 MRPS12 MRPS14 MRPS2 MRPS7 MRRF MRS2 MTCH2 MTFMT MTHFD1L MTHFD2 MTR MUC1 MUC7 MX1 MX2 MXD1 MYBL2 MYBPC1 MYC MYCBP MYCT1 MYD88 MYH10 MYH11 MYH14 MYH3 MYL9 MYLK MYO10 MYO5A MYO5B MYO5C MYOC MYOCD MYOF MYOM2 MYRIP NAA38 NAMPT NAPA NAPRT NCAPG NCAPG2 NCAPH2 NCBP1 NCBP2 NCF2 NCK1 NCOA3 NCOR2 NDC1 NDC80 NDEL1 NDN NDUFAF2 NEB NEBL NECTIN1 NEDD4L NEDD9 NEGR1 NEIL1 NEK2 NEO1 NES NF1 NFASC NFATC1 NFATC2 NFE2L3 NFKB1 NFKBIZ NLRP1 NLRP2 NME2 NMI NOD2 NOL10 NOLC1 NOP56 NOS1 NOSTRIN NOTCH2 NPM1 NPR1 NPRL3 NPY1R NR1D1 NR1D2 NR2F1 NR3C1 NR3C2 NRAS NRDC NRIP1 NRXN1 NRXN3 NSD2 NTN1 NTN4 NTRK2 NTRK3 NUDT21 NUF2 NUMB NUP155 NUP160 NUP210 NUP37 NUP50 NUP98 NUSAP1 OAS1 OAS2 OAS3 OASL OCA2 OCLN OGG1 OIP5 OPTN OSBP OSMR OSR1 P2RX1 P2RY1 P2RY14 P2RY2 P4HB PAFAH1B1 PAFAH1B3 PAG1 PAK1 PAK3 PAK6 PAM PARD3 PBK PBX1 PCK1 PCK2 PCLAF PCM1 PCNA PCSK9 PDCD11 PDCD4 PDCD6IP PDE2A PDE4A PDE5A PDE6A PDE7A PDE8A PDE9A PDGFA PDGFC PDGFD PDGFRA PDK3 PDK4 PDZK1 PDZK1IP1 PEA15 PEG3 PELI2 PER1 PER2 PER3 PGD PGK1 PGM2 PGM5 PHAX PHB1 PHF1 PHF23 PHKB PHLDA2 PI4K2A PIAS1 PIAS2 PIGA PIK3CB PIK3R1 PIK3R2 PKD1 PKD2 PKN2 PKP1 PKP3 PLA2G2A PLA2G2F PLA2G3 PLA2G4B PLA2R1 PLAT PLAU PLAUR PLCB1 PLCB4 PLCG2 PLD2 PLEK PLEKHG5 PLIN1 PLIN4 PLIN5 PLK3 PLK4 PLN PLPP1 PLSCR1 PLSCR3 PLXNA2 PLXNA4 PMAIP1 PML PMM2 PMP22 PNO1 PNP PNPLA3 PNPT1 POLB POLE2 POLE4 POLR1B POLR3B POLR3G POLR3H POSTN PPARA PPARD PPARG PPARGC1A PPIF PPM1A PPP1R12A PPP1R12B PPP1R14A PPP1R1B PPP1R3B PPP1R3C PPP2CA PPP2R2B PPP2R2C PPP4C PPP4R1 PRC1 PRDM1 PRELP PRF1 PRIM1 PRKAA2 PRKAB2 PRKAG2 PRKAR2B PRKCA PRKCB PRKCH PRKCQ PRKD1 PRKG1 PRLR PRMT5 PROCR PRODH PRSS1 PRSS3 PRSS8 PSENEN PSMA3 PSMA5 PSMA7 PSMB10 PSMB8 PSMB9 PSMC2 PSMC4 PSMD1 PSMD12 PSME2 PSME3 PSRC1 PTAFR PTBP1 PTCH1 PTGER3 PTGFR PTGFRN PTGIS PTGS1 PTK2 PTP4A1 PTPN2 PTPN21 PTPN22 PTPN3 PTPRC PTPRCAP PTPRF PTPRM PTS PTTG1 PTX3 PYCARD PYGB PYGL RAB10 RAB11A RAB11B RAB11FIP2 RAB11FIP3 RAB25 RAB27A RAB27B RAB5A RAC2 RACGAP1 RAD51 RAD51AP1 RALA RAN RANBP1 RANBP10 RANBP9 RANGAP1 RAP2A RAP2B RAPGEF2 RASGRP1 RASSF8 RAVER2 RBBP4 RBKS RBL2 RBM45 RBPJ RC3H1 RDH10 RDH12 RDH16 RDH5 RECK REL RELN REN RFC1 RFC3 RFC4 RFC5 RGMB RGS1 RGS14 RGS19 RHOB RHOBTB1 RHOF RHOG RICTOR RIGI RIOK2 RIOX2 RNASEH2A RND1 ROR1 RORA RORC RPA3 RPL13 RPL31 RPL37 RPS20 RPS23 RPS6KA4 RPS6KA6 RRM1 RRM2 RSAD2 RSF1 RSPO1 RUNX1T1 RUVBL1 RYK S100A1 S100A10 S100A12 S100A6 S100A7 S100A8 S100A9 S100B SAP18 SCCPDH SCNN1G SCO2 SDC2 SDC4 SEH1L SELE SELL SELP SELPLG SEMA6A SEMA7A SENP5 SERPINA1 SERPINA5 SERPINB1 SERPINB2 SERPINB9 SERTAD4 SETBP1 SETD2 SF1 SF3B3 SFN SFRP1 SGCA SGCB SGCD SGCE SGCG SGK1 SGK3 SGMS2 SGO2 SH3BP2 SH3GL3 SH3KBP1 SH3RF1 SHANK2 SHB SHC1 SHC4 SHCBP1 SHMT2 SIAH2 SIK1 SIK2 SIM2 SIN3A SIRPA SKA2 SKI SLAMF7 SLC12A2 SLC14A1 SLC15A1 SLC1A1 SLC1A3 SLC25A16 SLC25A20 SLC25A4 SLC26A9 SLC27A1 SLC2A1 SLC2A5 SLC30A7 SLC40A1 SLC4A11 SLC67A1 SLC7A1 SLC8A1 SLPI SLURP1 SMAD4 SMAD9 SMARCA1 SMARCA2 SMARCA5 SMARCC2 SMC2 SMC4 SMPD1 SMPD3 SMURF1 SMURF2 SNAP29 SNCA SNCG SNRPA1 SNRPB SNTB1 SNURF SNX1 SOAT1 SOCS1 SOCS3 SOD2 SOD3 SORBS1 SORL1 SORT1 SOS2 SOST SOX10 SOX4 SOX7 SOX9 SP1 SP100 SPAG9 SPART SPC25 SPDEF SPDL1 SPEN SPON2 SPRY1 SPRY2 SPTAN1 SPTBN1 SQLE SRA1 SRGN SRPX2 SRSF11 SRSF4 SRSF6 SS18 STAM STAM2 STAT1 STAT2 STAT3 STIL STMN1 STON1 STON2 STS STX6 SULT2B1 SUPT20H SUV39H1 SYNC SYNCRIP SYNM SYTL4 TACC1 TACC2 TACC3 TACR1 TAF1 TAF11 TAF5L TAF7 TAGLN TANK TAP1 TARDBP TBX3 TCERG1 TCF4 TCF7L1 TCF7L2 TCN1 TDP1 TDP2 TF TFAP2B TFDP1 TFPI TGFA TGFB1 TGFB1I1 TGFB2 TGFBI TGFBR2 TGFBR3 TGOLN2 THBD THBS1 THRA THRSP THY1 TICAM1 TIMELESS TIMP3 TIPIN TJP1 TJP2 TK1 TK2 TLE1 TLE2 TLE3 TLE4 TLR1 TLR2 TLR4 TLR8 TM7SF2 TMEM18 TMOD1 TMPO TMPRSS2 TNFAIP1 TNFRSF11A TNFRSF12A TNFRSF18 TNFRSF25 TNFSF10 TNFSF13B TNIP2 TNKS TNNC1 TNNI2 TNNT1 TNPO1 TNS1 TNS2 TOLLIP TOM1 TOP1 TOP2A TPM1 TPM2 TPM4 TPPP TPR TPX2 TRIM21 TRIM25 TRIM5 TRIM8 TRIO TRIP11 TRIP13 TROAP TSFM TSPAN4 TSR1 TTBK2 TTK TUBA1A TUBG1 TXNIP TYMP TYMS UBE2C UBE2D1 UBE2H UBE2I UBE2L6 UBE2N UBE2S UBE2T UBQLN1 UCHL1 UCHL3 UCHL5 UCK2 UGCG UGT1A1 UGT1A3 UGT1A9 UMPS UNC5B UPB1 UPP1 USP12 USP13 USP18 USP47 USP6NL USP7 UTRN VAMP3 VAPA VCP VWA1 WARS1 WASF2 WASF3 WDHD1 WDR5 WDR77 WEE1 WIF1 WNK1 WNT5A WWP1 XAF1 XCL1 XDH XG XK XPC XPO4 XPO5 XPO7 YARS1 YWHAZ ZBTB16 ZC3H12A ZEB1 ZFP36 ZFP36L1 ZFPM2 ZFYVE16 ZHX2 ZMYM2 ZNF423 ZNF521 ZPR1 ZWILCH ZWINT
Column: pone.0080751.s007.xlsx-PPI_undirected-DEG_ID
Caption: degree and/or stress centralities (Table 2, full list of nodes and centralities is in **Table S4**)  Node centralities in each network. Different networks can be found on different worksheets. Columns indicate centrality values calculated by NetworkAnalyzer. Central nodes are highlighted with orange color.(XLSX)  Click here for additional data file

Genes (463): ABCG1 ACACB ACAT1 ACP3 ACVR1B ADCY2 ADIPOQ ADRB2 AGT AGTR1 ALAS1 ALDH1A2 ALOX12 ANGPTL4 APOE AQP1 AQP7 AR ARG1 ARHGEF7 ARPC1B ATL1 ATP1A2 ATP2A3 ATXN3 AURKA AURKB AXIN2 AXL BAK1 BAMBI BAX BCKDHB BCKDK BCL2 BCL3 BCR BHLHE40 BIRC3 BIRC5 BMP4 BMP7 BMPR1A BNIP3 C2 CALD1 CARD16 CARD8 CASK CAV1 CCDC3 CCL15 CCL19 CCL2 CCL20 CCL4 CCL5 CCN2 CCNB1 CCND1 CCR2 CCR7 CD1A CD274 CD28 CD55 CD69 CD83 CD86 CD8A CD9 CD99 CDC25A CDC25B CDC7 CDCA8 CDK5 CDK6 CDKN1A CEBPD CFD CFTR CHEK1 COL1A2 CREBBP CSNK2A1 CTNNB1 CTSB CTSD CTSL CXCL1 CXCL10 CXCL11 CXCL8 CXCL9 CXCR4 CYP1A1 CYP2E1 CYP2J2 DAPK1 DBF4 DCN DCT DEFB103B DEFB4A DES DHFR DKK1 DNM1 DNM2 DNMT1 DPYSL2 DPYSL3 DST DUSP5 EDN1 EEF2K EFEMP2 EGFR EHF EIF4E EIF4EBP1 ELF3 ELN EPHA2 EPHB2 EPHX2 EPRS1 EPS8 ESRRG ETV1 ETV5 F10 F2R F3 FABP4 FASN FBXL20 FBXO6 FBXW7 FGF2 FGFR1 FN1 FNIP1 FOS FOSL1 FOSL2 FOXC1 FOXM1 FOXO1 FSCN1 FST FYB1 FYN GAS6 GATA2 GATA3 GATA6 GCNT2 GLI2 GLUL GNAS GNLY GNRH1 GOT2 GPIHBP1 GPNMB GRB14 GREM1 GSTM2 GYPC GYS1 H6PD HCK HES1 HK2 HMMR HMOX1 HOMER1 HOXC6 HTATIP2 ICAM1 ICOS ID1 ID4 IDE IDO1 IFI27 IFIT3 IGF1R IGFBP3 IKBKE IKZF1 IL15 IL1B IL31RA ING4 ING5 INHBB INS-IGF2 INSIG1 INSIG2 INSR IRAG1 IRAK1 IRAK3 IRF1 IRF8 IRS1 ITGA4 ITGB2 JAK1 JAK3 JMY JUNB KIDINS220 KIT KLF8 KLF9 KLK1 KPNA1 KRR1 KRT9 LAMA4 LATS2 LCK LCN2 LDLR LEP LEPR LGALS3 LILRB1 LIPG LNPEP LOX LPAR1 LPIN1 LPL LRP6 LTBR LY96 LYZ LZTS2 MAF MALT1 MAP1B MAP2 MAP2K4 MAP2K6 MAP3K3 MAPK1 MAPK13 MAPK14 MAPT MARK1 MCL1 MCM2 MCM4 MDM4 MECOM MELK MEOX1 MGP MITF MLLT3 MMP1 MMP16 MMP7 MMP9 MPZL1 MT1X MUC1 MUC4 MX1 MYBL2 MYC MYD88 MYH14 MYL9 MYLK MYO5C MYOCD NAMPT NAPA NCAPG2 NCK1 NDEL1 NDN NDUFAF2 NEDD4L NF1 NFATC1 NFKB1 NFKBIZ NISCH NLRP1 NOD1 NOD2 NOS1 NOTCH2 NPM1 NR2F1 NR3C1 NSD2 NTRK2 NTRK3 OCA2 OCLN OSBP OSR1 PAK1 PCK2 PCLAF PCSK9 PDE5A PDGFA PDK4 PEG3 PI3 PIAS2 PIK3R1 PLAAT3 PLAT PLAU PLAUR PLD2 PLIN1 PLIN5 PLK2 PMAIP1 PMM2 POLR1H PON2 PPARA PPARG PPM1A PPP1R1B PPP4C PRKAA2 PRKCA PRKCB PRKD1 PRKG1 PRLR PRMT2 PRMT5 PSG1 PSMA5 PSMB9 PTBP1 PTGER3 PTGS1 PTK2 PTPN3 PTPRC PTTG1 PTX3 RAB27A RAB5A RACGAP1 RALA RAN RARRES2 REL RELN REN RICTOR RIT1 RPS6KA4 RUNX1T1 S100A11 S100B S100P SDC2 SDC4 SELE SELP SETBP1 SETD2 SF1 SFN SFRP1 SGK1 SGK3 SHC1 SIN3A SIRPA SLC12A2 SLC1A3 SLC25A20 SLC26A9 SLC27A1 SLC27A4 SLC2A1 SLC7A1 SLPI SMAD9 SMG1 SMOC2 SMPD1 SNCA SOAT1 SOCS1 SOCS3 SOD2 SORT1 SOX10 SOX9 SP1 SRA1 ST6GAL1 STAT1 STAT2 STAT3 STMN1 TAGLN TARDBP TBX3 TCF4 TCF7L2 TCN1 TFDP1 TFPI TGFA TGFB1 TGFB1I1 TGFB2 TGFBI TGOLN2 THBS1 THRA THY1 TLR1 TLR2 TLR4 TLR8 TNFRSF11A TNFRSF18 TNFSF10 TNFSF13B TOP1 TOP2A TRIO TSC22D3 TUB UCHL1 UGT1A1 UPP1 VEZF1 WASF2 WEE1 WIF1 WNK1 WNT5A XAF1 XK ZC3H12A ZEB1 ZFP36L1 ZHX2 ZNF148 ZNF423 ZNF703
Column: pone.0080751.s007.xlsx-PPI_directed-DEG_ID

Paper: PMC3841158
